Paper: PMC13534669
Gene lists read by software from the paper's tables and supplementary files (Rummagene). Names were converted to human gene symbols, whatever the organism studied; row order is not kept.

Column: v1.xml-Table_2-Exposure
Genes (5): IGF2BP2, IL1RN, SLC17A4, TM4SF4, WNT3
